Paper: PMC4733746
Gene lists read by software from the paper's tables and supplementary files (Rummagene). Names were converted to human gene symbols, whatever the organism studied; row order is not kept.

Column: CMJ-128-1671.nxml--Sirtuins
Caption: p53. Beyond that, each of Sirtuins has its own catalytic activity and specific substrates [**Table 2**]  Characteristics and target substrates of different Sirtuin membersSIRT1SIRT2SIRT3SIRT4SIRT5SIRT6SIRT7
Genes (7): SIRT3, SIRT2, SIRT5, SIRT7, SIRT1, SIRT6, SIRT4
